Paper: PMC6113406
Source: Rummagene, which extracts columns of genes from supplementary tables. Genes are given as human symbols even where the study used another organism, and not in the table's order.

Column: main.nxml--Gene
Caption: 23, 24, 25. The sequences of the primers and product sizes are listed in **Table 1**  Primer Sequences Used for Reverse Transcription Polymerase Chain ReactionIL-6TNF-αMCP-1ICAM-1VCAM-1E-selectinGAPDH
Genes (5): CCL2, IL6, SELE, ICAM1, GAPDH
